Paper: PMC10226210
Gene lists read by software from the paper's tables and supplementary files (Rummagene). Names were converted to human gene symbols, whatever the organism studied; row order is not kept.

Column: 12935_2023_Article_2950.nxml--Id
Caption: Given that **2**  The uniCox analysis of DRGs between A and B in CRG clusterLTFNAMPTCHI3L1ABCC3SOD2CPC1RC1SCCL2C1RLFCGR2ACHI3L2DPYDANXA1CD44NFKBIZSAA1TREM1PTX3F13A1MAP3K8ICAM1BCL3VASNPLAURANXA2BCL7ATNFSF14CD163CSTABIRC3TLR2CFITHBDSOCS3MARCOMOXD1CFBS100A4LILRB3SAA2VDRIL2RASERPING1HES5STEAP3GPX8AQP9LOXFCGBPCLEC5ABHLHE40LILRB2IBSPCD109TNFAIP2SERPINA1THBS1TYMPEMP3BATFMMP19CCL7TIMP1S100A10ADAM8S100A8CLCF1PLOD2MAN1C1STAB1ANXA2P1EFEMP1ALOX5APCCL20MMD2CXCL5MSR1FLRT1DUSP26DPYSL4S100A9PLAUSLITRK1PDPNIL6CXCL3GRID2TNFRSF11BC21orf62LY96ZDHHC22SLC16A3RARRES1DDIT4LFAM20ACXCL2MYBPHRIPPLY2RDH10CXCL14CXCL6TDO2LGALS3MAST1SRPX2COL6A2GBP1NEU4NKAIN1LYZTAGLNMAOBPLA2G5PLIN2ANPEPSOX8CXCL1RPRMSERPINA5TGFBIFN1GDAP1L1SPOCD1TCTEX1D1RUNDC3ACNTFRCYP1B1IGFBP3ANGPTL4COL8A1ARSJOSMPLEK2SERPINE1DLL3GNG4OLIG2ADMCXXC4DLL1GZMADSCAML1SEZ6LSPP1CFHCA12HMX1PDLIM4SHDHES6SLC16A10PTGS2CELF3PHACTR3COL1A1PCDH15G0S2SLC47A2CCL8LIFEPHB1OLIG1NEUROD1NKAIN4MYT1LOXL1CSPG5FMODCOL3A1TNFRSF12AVIPR2GBP3RAB3CDIRAS3AEBP1KCNB1HSPA6FREM3COL5A1C7orf57OCIAD2NXPH1LUMKLRC3COL1A2MMP7CXCL13POSTNVSTM2BGADD45GACTG2RGS1ATCAYRARRES2CA10SMOC1VEGFACCL18TSTD1METTL7BBCANMMP9GPR17CA9CA3CXCL10DAPL1NR0B1CNGA3
Genes (209): ABCC3, ACTG2, ADAM8, ADM, AEBP1, ALOX5AP, ANGPTL4, ANPEP, ANXA1, ANXA2, AQP9, ARSJ, ATCAY, BATF, BCAN, BCL3, BCL7A, BHLHE40, BIRC3, C1R, C1RL, C1S, C7orf57, CA10, CA12, CA3, CA9, CCL18, CCL2, CCL20, CCL7, CCL8, CD109, CD163, CD44, CELF3, CFB, CFH, CFI, CHI3L1, CHI3L2, CLCF1, CLEC5A, CNGA3, CNTFR, COL1A1, COL1A2, COL3A1, COL5A1, COL6A2, COL8A1, CP, CSPG5, CSTA, CXCL1, CXCL10, CXCL13, CXCL14, CXCL2, CXCL3, CXCL5, CXCL6, CXXC4, CYP1B1, DAPL1, DDIT4L, DIRAS3, DLL1, DLL3, DPYD, DPYSL4, DSCAML1, DUSP26, DYNLT5, EFEMP1, EMP3, EPCIP, EPHB1, F13A1, FAM20A, FCGBP, FCGR2A, FLRT1, FMOD, FN1, FREM3, G0S2, GADD45G, GBP1, GBP3, GDAP1L1, GNG4, GPR17, GPX8, GRID2, GZMA, HES5, HES6, HMX1, HSPA6, IBSP, ICAM1, IGFBP3, IL2RA, IL6, KCNB1, KLRC3, LGALS3, LIF, LILRB2, LILRB3, LOX, LOXL1, LTF, LUM, LY96, LYZ, MAN1C1, MAOB, MAP3K8, MARCO, MAST1, MMD2, MMP19, MMP7, MMP9, MOXD1, MSR1, MYBPH, MYT1, NAMPT, NEU4, NEUROD1, NFKBIZ, NKAIN1, NKAIN4, NR0B1, NXPH1, OCIAD2, OLIG1, OLIG2, OSM, PCDH15, PDLIM4, PDPN, PHACTR3, PLA2G5, PLAU, PLAUR, PLEK2, PLIN2, PLOD2, POSTN, PTGS2, PTX3, RAB3C, RARRES1, RARRES2, RDH10, RGS1, RIPPLY2, RPRM, RUNDC3A, S100A10, S100A4, S100A8, S100A9, SAA1, SAA2, SERPINA1, SERPINA5, SERPINE1, SERPING1, SEZ6L, SHD, SLC16A10, SLC16A3, SLC47A2, SLITRK1, SMOC1, SOCS3, SOD2, SOX8, SPOCD1, SPP1, SRPX2, STAB1, STEAP3, TAGLN, TDO2, TGFBI, THBD, THBS1, TIMP1, TLR2, TMT1B, TNFAIP2, TNFRSF11B, TNFRSF12A, TNFSF14, TREM1, TSTD1, TYMP, VASN, VDR, VEGFA, VIPR2, VSTM2B, ZDHHC22
